Paper: PMC11596171
Source: Rummagene, which extracts columns of genes from supplementary tables. Genes are given as human symbols even where the study used another organism, and not in the table's order.

Column: medicina-60-01741.nxml-Table_1-Abbreviation
Genes (7): GAPDH, KRT13, KRT14, KRT18, KRT72, TP63, VIM
